Source: Rummagene, which extracts columns of genes from supplementary tables. Genes are given as human symbols even where the study used another organism, and not in the table's order.

Genes (81): MYOCD, KIF3C, PTK2, THRB, SORL1, SPATS2L, SSPN, DGKB, NAV2, SH3PXD2A, SLIT3, ASAH1, SCMH1, KCNN2, HSF2, AGBL4, CEP68, EPHA3, ERBB4, NEURL1, ZFHX3, CFL2, ARNT2, PPFIA4, KCNJ5, RPL3L, HCN4, WIPF1, MYO18B, CASZ1, CUL4A, PKP2, CAND2, TUBA8, CGA, NR3C1, LRMDA, DPF3, ARHGAP10, HERC1, LHX3, XPO7, LRRC10, TBX5, GJA5, SLC9B1, CASQ2, SMAD7, PITX2, GYPC, HSPG2, PPP2R3A, WNT3, UST, IRF2BPL, AKAP6, CAMK2D, ATXN1, KCND3, GNB4, KCNN3, FRMD4B, REEP1, HIP1R, PHLDA1, NACA, MEX3C, AOPEP, CREB5, GATA4, FBXO32, XXYLT1, FBRSL1, RBM20, CDK6, SLC27A6, KCNH2, NKX2-5, FGF5, IGF1R, USP34
Column: JCSM-15-1463-s001.docx-3-Prioritized_genes

Paper: PMC11294030
